Paper: PMC10313257
Gene lists read by software from the paper's tables and supplementary files (Rummagene). Names were converted to human gene symbols, whatever the organism studied; row order is not kept.

Column: medi-102-e34126-s001.xls-EMT-gene-200_EMT-related_genes_information
Genes (200): ABI3BP, ACTA2, ADAM12, ANPEP, APLP1, AREG, BASP1, BDNF, BGN, BMP1, CADM1, CALD1, CALU, CAP2, CAPG, CCN1, CCN2, CD44, CD59, CDH11, CDH2, CDH6, COL11A1, COL12A1, COL16A1, COL1A1, COL1A2, COL3A1, COL4A1, COL4A2, COL5A1, COL5A2, COL5A3, COL6A2, COL6A3, COL7A1, COL8A2, COLGALT1, COMP, COPA, CRLF1, CTHRC1, CXCL1, CXCL12, CXCL6, CXCL8, DAB2, DCN, DKK1, DPYSL3, DST, ECM1, ECM2, EDIL3, EFEMP2, ELN, EMP3, ENO2, FAP, FAS, FBLN1, FBLN2, FBLN5, FBN1, FBN2, FERMT2, FGF2, FLNA, FMOD, FN1, FOXC2, FSTL1, FSTL3, FUCA1, FZD8, GADD45A, GADD45B, GAS1, GEM, GJA1, GLIPR1, GPC1, GPX7, GREM1, HTRA1, ID2, IGFBP2, IGFBP3, IGFBP4, IL15, IL32, IL6, INHBA, ITGA2, ITGA5, ITGAV, ITGB1, ITGB3, ITGB5, JUN, LAMA1, LAMA2, LAMA3, LAMC1, LAMC2, LGALS1, LOX, LOXL1, LOXL2, LRP1, LRRC15, LUM, MAGEE1, MATN2, MATN3, MCM7, MEST, MFAP5, MGP, MMP1, MMP14, MMP2, MMP3, MSX1, MXRA5, MYL9, MYLK, NID2, NNMT, NOTCH2, NT5E, NTM, OXTR, P3H1, PCOLCE, PCOLCE2, PDGFRB, PDLIM4, PFN2, PLAUR, PLOD1, PLOD2, PLOD3, PMEPA1, PMP22, POSTN, PPIB, PRRX1, PRSS2, PTHLH, PTX3, PVR, QSOX1, RGS4, RHOB, SAT1, SCG2, SDC1, SDC4, SERPINE1, SERPINE2, SERPINH1, SFRP1, SFRP4, SGCB, SGCD, SGCG, SLC6A8, SLIT2, SLIT3, SNAI2, SNTB1, SPARC, SPOCK1, SPP1, TAGLN, TFPI2, TGFB1, TGFBI, TGFBR3, TGM2, THBS1, THBS2, THY1, TIMP1, TIMP3, TNC, TNFAIP3, TNFRSF11B, TNFRSF12A, TPM1, TPM2, TPM4, VCAM1, VCAN, VEGFA, VEGFC, VIM, WIPF1, WNT5A
